Source: Rummagene, which extracts columns of genes from supplementary tables. Genes are given as human symbols even where the study used another organism, and not in the table's order.

Genes (7): PMS2, MLH1, MSH2, MSH6, TUBB3, ERCC1, MGMT
Column: roj-2019-00437.nxml--Biomarker
Caption: excision repair cross-complementation group 1 (ERCC1), O6-methylguanine-DNA-methyltransferase (MGMT) and class III β -tubulin (TUBB3) (**Table 2**)  Immunohistochemistry assessment of biopsy of the metastatic chest lesionsStatusERCC1MLH1MSH2MSH6PMS2TUBB3PDL-1TrK A/B/CMGMT

Paper: PMC6952716
